Paper: PMC6660512
Gene lists read by software from the paper's tables and supplementary files (Rummagene). Names were converted to human gene symbols, whatever the organism studied; row order is not kept.

Column: 401_2019_2021_MOESM11_ESM.docx-1-TARGET
Caption: Supplementary material 11 (DOCX 86 kb)
Genes (6): PTEN, ENTPD5, GNA13, SPARC, S1PR2, EXOSC10
